Paper: PMC10712705
Source: Rummagene, which extracts columns of genes from supplementary tables. Genes are given as human symbols even where the study used another organism, and not in the table's order.

Column: oyad158.nxml--Gene
Caption: available, genetic testing was performed to analyze PIK3CA, PTEN, RAF, RAS, and TP53 mutations. **Table 5**  Tumor molecular analysisPIK3CAPTENHRASKRASNRASTP53
Genes (6): HRAS, KRAS, NRAS, PIK3CA, PTEN, TP53
